Paper: PMC9999213 (part 1 of 2)
Gene lists read by software from the paper's tables and supplementary files (Rummagene). Names were converted to human gene symbols, whatever the organism studied; row order is not kept.

Column: mmc2.xlsx-DEGs_CSc_vs_PSc_Mono-Unnamed_0
Caption: Multimedia component 2
Genes (181): ACBD7 ACSL1 ADCY3 ADCYAP1R1 AK9 ALX1 AMOT ANKRD37 API5 ARFGEF1 ARHGAP36 ARRDC4 ATF3 BANP BEST1 BIRC3 BLID BMP4 BTN3A2 C8orf88 CA5B CAPN6 CBFA2T2 CCDC146 CCDC30 CCKAR CCL2 CCL20 CCNE2 CES3 CFAP96 CHRDL1 CLU CMTM4 COMMD3-BMI1 CRB1 CYB561A3 CYLD DCC DEPDC4 DFFB DLK1 DNAJC12 DOCK4 DOP1A DSEL DTNB DYNC2LI1 EFCAB10 EGR3 FAM162A FAM234B FBXW10B FCER1G FRMD4A GBP2 GDPGP1 GGT7 GLCCI1 GNRH1 GOLGA6L9 GPR155 GPR157 GPR22 GRHL1 GTF3C1 H2AC4 HCN1 HELQ HIPK3 HMGN5 HSD11B1L ICAM1 IFTAP IGF2 IL1B IL32 ITSN2 KDM2B KDM3A KDM8 LARS2 LDAF1 LDLRAP1 LGI1 LHPP LRIG2 LRP2BP LRRC32 LYPD1 MAGEB2 MAGI2 MAPRE3 MCHR1 MCM9 MFSD11 MNMIP1 MOSPD2 MYRIP NCBP2AS2 NRN1 NTRK2 ODAM OLFM2 ORMDL3 OTUB2 PDK1 PFKFB4 PJVK PLAAT1 PLCXD1 PLEKHH1 POC1A POFUT3 PPFIA4 PRAP1 PRSS35 PTGS2 PTPRJ RAB3A RAB8B RANBP17 RBM12B RCBTB2 RDM1 RELB RELN RGS4 RHOJ RIC1 RIIAD1 RIOK2 RNF19A RNPC3 RORA RORB SCRG1 SEMA5A SENP8 SERPINA3 SERPINI1 SIX1 SLC22A5 SLC38A6 SLC6A2 SLC8A2 SMAD6 SOBP SPATA2 SSH1 STX3 TAF4B TAP1 TBX20 TESC TET1 TIMP3 TLR4 TMEM117 TMEM154 TMEM260 TMEM68 TNFRSF9 TNFSF18 TRAF1 TRNAU1AP TSTD3P UBD USP28 USP30 USP53 VPS50 WDR48 XPNPEP3 ZBTB8B ZCCHC2 ZMAT1 ZNF229 ZNF443 ZNF594 ZSCAN31

Column: mmc2.xlsx-DEGs_CSc_vs_PSc_Double-Unnamed_0
Caption: Multimedia component 2
Genes (75): ADAM12 ADGRG2 AGT AK4 ARHGAP26 ASCL1 ASNS BARX1 BCHE BHLHE40 C12orf60 C7 CREB5 DKK2 DLK1 ECEL1 EDNRA FAM171B FRMD6 FZD6 GPC4 GPR176 GPR22 HAS2 HYLS1 IGFBP5 ITM2A KHDC1L LAYN LRRN3 MARCHF11 MGLL MNMIP1 NQO1 NR1D2 NSD1 PDK1 PFKFB3 PFKFB4 PFKL PI15 POFUT4 PPFIA4 PPP1R3B PRXL2C PTPRR REV3L RGS13 RPS6KA6 S100A3 SAMD9 SAMD9L SCN3B SEPSECS SIX1 SIX4 SLC2A1 SLC6A2 SLITRK6 SNX4 SORL1 SPARC SPOPL SYT4 TBX2 TFDP1 TMEM220 TNPO1 TRAF3IP2 TSLIG3B UTRN VAMP1 VEGFD ZMAT4 ZNF148

Column: mmc2.xlsx-DEGs_CSc_vs_PSc_Triple-Unnamed_0; mmc4.xlsx-DEGs-Unnamed_0
Caption: Multimedia component 2
Genes (117): ACACB ACAT2 ADAM12 ADGRG2 ADGRL3 AGT AMOT APOC1 ARHGAP36 ASCL1 ATF3 AUTS2 BHLHE40 BMP7 C7 CABLES1 CACNG4 CCKAR CD109 CEP104 CERK CFI CHGB CHODL CLMN COL14A1 CRABP1 CREM CYSLTR2 DHCR24 DIPK1A DKK2 DLK1 DYNC1I1 EBF3 EDNRA ENC1 ERP27 FAT1 FDFT1 FHL2 GALNT13 GAP43 GFRA1 GPR176 GPR22 GRIA3 HMGCR HMGCS1 HSPA6 IDI1 IFITM3 IGDCC3 IGFBP5 INHBA INSIG1 ITGA6 ITM2A KIF26B KIZ LBH LDLRAD4 LGI1 LHX8 LRRC4C LRRN3 LXN MAP2K1 MARCHF11 MARCHF3 MSMO1 MTHFD1L MTO1 MVK NDNF NDRG4 NELL1 NFASC NLGN1 NRCAM NRP1 NT5E NTS ODAM OSBPL3 OSMR PDE3A PDGFRA PGAM2 PLPPR3 PLPPR4 PLXDC2 PPFIA4 PROM1 PRR16 RELN RPS6KA2 SCML4 SCRG1 SCUBE3 SIX1 SIX4 SLC2A1 SLC6A2 SMOC1 SPARCL1 SPRY4 SQLE SYT4 TANC2 TIMP3 TM4SF1 TSPAN8 VEGFD VSNL1 ZFYVE21 ZNF521

Column: mmc1.xlsx-DEGs_vs_2D-DEA_NB_CSc_vs_NB_2D
Caption: Multimedia component 1
Genes (794): AAK1 ABCB5 ABCC11 ABRAXAS2 ACADM ACE ACTR10 ACTR3 ADAMTS4 ADAMTS5 ADAMTS9 ADCK1 ADSS1 AKAP8L ALDH18A1 ALG6 AMT ANAPC13 ANGEL1 ANKDD1A ANKMY2 ANKRD13A ANKRD26 ANKRD45 ANXA1 ANXA6 AP4S1 ARHGAP19 ARHGAP20 ARHGAP32 ARHGAP36 ARHGAP42 ARID5B ARRDC3 ARRDC4 ASIC1 ASS1 ATAD2 ATE1 ATF3 ATF4 ATG2A ATG5 ATP10D ATP6V1B1 ATR AZI2 BAG1 BAZ1A BCAS2 BCCIP BCL11A BCL2L2 BCOR BIRC2 BKGD BLM BMAL2 BOP1 BORCS8 BRIX1 BTN2A2 C11orf71 C1orf21 C2CD4A C6orf52 CABCOCO1 CAD CALCOCO2 CALR CAMK1G CAPN6 CAPZA1 CASP8AP2 CATSPERG CBLN3 CBX6 CCDC112 CCDC146 CCDC150 CCDC163 CCDC181 CCDC183 CCDC88C CCDC91 CCDC92 CCNY CCP110 CCT2 CDADC1 CDC14B CDHR1 CDK15 CDK8 CDKL3 CDKN2AIP CDKN2C CEP112 CEP15 CEP41 CEP78 CERK CFAP184 CFAP36 CFAP68 CGA CGRRF1 CHCHD4 CHMP2B CHST1 CIRSR CLEC2D CLGN CLIP2 CLOCK CLU CMTR2 CNIH2 CNOT7 CNTF COA7 COL14A1 COMMD8 COPB2 COPS3 COQ7 CPAP CPD CPE CPED1 CRABP2 CRBN CREM CRISPLD1 CRLS1 CRYM CSF1 CSKMT CTCF CTNNB1 CTSO CWC22 CWC27 CYB5D1 CYB5R1 CYGB CYRIB CYSLTR2 CYTH4 DAAM1 DAPK1 DBF4B DBR1 DCLRE1B DCTN4 DCUN1D1 DCUN1D3 DDIT3 DDX1 DDX59 DHRS12 DHX32 DIPK1A DLGAP5 DLK1 DNAJA1 DNAJA2 DNAJC1 DNAJC18 DNAJC27 DNAL1 DNER DNTTIP1 DPY19L3 DTWD1 DUSP10 E2F5 EEIG2 EFCAB10 EFCAB11 EFNB2 EFR3A EGR1 EIF2AK3 EIF4G2 EIF5 ELAVL2 ELAVL4 ELP3 EMILIN2 ENC1 EOMES EPAS1 EPB41L2 EPRS1 ERCC3 ESAM ESRRG EVPLL EXO1 EXOC1 EXOC6B EXOSC8 FAM111B FAM167A FAM204A FAM227A FAM50A FASTKD2 FBXL17 FBXL2 FBXL3 FBXO15 FBXO4 FBXO5 FCHSD2 FERRY3 FGFR1OP2 FGFR4 FHIT FHL2 FLRT3 FLVCR2 FREM1 FRRS1L FUNDC2 FYN FYTTD1 FZD10 GABPB1 GADD45A GALNT14 GAP43 GAR1 GASK1B GBP2 GCLM GDPGP1 GEMIN7 GINS2 GIPR GJA1 GJD2 GLRX3 GLUD1 GMNN GNB4 GNL3 GOLGA5 GOLGA8A GOLGA8B GOLM2 GORAB GP1BB GPC3 GPR173 GPR180 GPR37L1 GPRIN3 GPX8 GRHL1 GSAP GSKIP GTF2H3 GTF3A GTF3C6 GTPBP10 H1-6 H2AC8 H3C1 H3C6 H4C14 H4C15 H4C8 HACD2 HDX HGF HIF1A HIVEP1 HK1 HOMER1 HOOK2 HPF1 HPR HSPA12B HSPA5 HSPH1 HTR3B HUNK HYCC2 HYDIN HYLS1 ID1 ID2 ID3 IER2 IGFBP3 IGSF11 IGSF9B IKZF5 IL9R IMPACT INA INHBA INO80 INTS11 INTS13 IQGAP2 ITGA6 ITGAV ITGB3BP JKAMP JUN KCNH6 KCNMB3 KDM3A KDM4B KIF18A KIF26B KIF3A KIRREL2 KIZ KLHDC2 KLHL15 KPNA5 KRTAP10-11 KTN1 LENG8 LEO1 LEP LEPR LIMS1 LINC02210-CRHR1 LLPH LMNTD1 LMO4 LNPEP LPAR2 LPAR6 LPCAT4 LPGAT1 LRCH2 LRRC40 LRRC4C LSAMP LSM3 LTO1 LUZP2 LYNX1 LYRM4 LYSET LYSMD3 MACO1 MALT1 MAN2A1 MANEA MANF MAOB MAP3K20 MAPDA MAPK9 MARCHF5 MAT2A MBIP MBL2 MCL1 MCM7 MCUB MEF2C MELTF MEMO1 METAP2 METTL18 METTL3 METTL6 METTL8 MID1 MIER1 MIS12 MIS18A MIS18BP1 MIX23 MKKS MMP16 MNS1 MOCS2 MORC2 MPHOSPH9 MPZ MRAS MRPL1 MRPL13 MRPL3 MRPL48 MRPS33 MSANTD3-TMEFF1 MSH3 MSH5 MTBP MTCL1 MTDH MTHFD2 MTUS1 MVB12A MVP MYO3B MYO5A MYO6 NAGK NAP1L5 NBPF4 NCBP2AS2 NDRG2 NDUFAF2 NECTIN3 NEDD1 NEK10 NEK7 NFASC NFE2L3 NFU1 NFYB NFYC NGLY1 NIFK NIPAL2 NOP58 NPAS2 NPEPL1 NPIPA1 NPIPB3 NPY NR2F2 NRCAM NRDC NRG4 NSRP1 NT5C3A NTN5 NTNG1 NTRK2 NUB1 NUDT21 NUDT4 NUDT9 NUF2 NUP133 ODC1 ODF2L OLFML3 OR10W1 ORC4 OSBPL3 OSBPL6 OSBPL8 PAFAH2 PAK1 PAK3 PALMD PAPPA2 PARD3 PARPBP PCDH15 PDCL3 PDE4A PDE4B PDP1 PDRG1 PDZD8 PEDS1 PGM2 PHAF1 PHAX PHF23 PHIP PHYHIPL PI4KB PIBF1 PIGN PIR PITPNC1 PLAAT3 PLAC8L1 PLCB4 PLEKHA8 PLEKHH1 PLK2 PLPP3 PLPP4 PLS3 PLXDC2 PLXNA2 PM20D2 POLA1 POLB POLD3 POT1 POU2F3 PPA1 PPFIA3 PPFIBP1 PPID PPM1L PPP1R12A PPP1R15A PPP1R7 PPP2CA PPP2R5A PRIMPOL PRKCZ PRPSAP1 PRSS12 PSMA4 PSTK PTGES3L-AARSD1 PTP4A3 PTPRJ PTPRU PVALB PWWP2B PXK RAB26 RAB38 RAD52 RAP2C RARB RAVER2 RB1CC1 RBM39 RBM45 RBM7 RCHY1 RELN RENBP REV3L RFTN2 RFXAP RGS2 RGS20 RHEBL1 RHOB RHOBTB1 RHOT1 RIMBP2 RIOK1 RMDN1 RMND5A RNF24 RNF6 RNFT1 RNMT ROCK1 RPGRIP1L RPRD1B RPS6KA2 RSL24D1 RSPH4A RSPH9 RSPRY1 RWDD2B SAMD9 SASS6 SCAF11 SCN7A SCRN3 SCYL2 SDAD1 SEC23IP SEC31B SELENBP1 SEMA3G SEMA6D SENP8 SEPHS1 SETD9 SFRP1 SGO1 SH3GLB1 SIRT1 SKIC3 SLAIN1 SLBP SLC16A9 SLC20A2 SLC22A2 SLC22A5 SLC25A20 SLC25A33 SLC2A10 SLC35A5 SLC35D1 SLC38A1 SLC67A1 SLC7A11 SLC8A2 SLIT3 SMAP1 SMARCA5 SMC2 SMG8 SMYD2 SNRNP27 SNTB1 SNUPN SNX14 SNX25 SNX4 SNX6 SORL1 SPAG5 SPARCL1 SPART SPATA46 SPIN4 SPMIP4 SPMIP6 SPRED2 SPRY1 SRRD SRSF3 SRSF5 SRSF7 ST3GAL5 ST6GAL2 ST7 ST8SIA5 STARD9 STK17A STK17B STX18 STXBP4 STYXL1 SUGT1 SUPT3H SUSD5 SUSD6 SYN2 SYNGAP1 SYNGR4 SYT17 SYT2 SYT4 TADA1 TADA2A TAF4B TAF7 TANC2 TARS3 TAS2R42 TASOR TATDN3 TBC1D1 TBC1D19 TBCE TBKBP1 TBL1X TBX3 TCEA1 TDRD3 TEP1 TERF1 TET3 TEX10 TEX15 TFB2M TFCP2 THAP1 THEM4 THOC3 TLR5 TM4SF5 TM9SF4 TMEFF1 TMEM102 TMEM185A TMEM204 TMEM218 TMEM243 TMEM245 TMEM38A TMEM63B TMEM87A TMEM91 TNFRSF11B TNS3 TOE1 TOP2B TOPORS TPM1 TPRKB TRAF4 TRIM23 TRIM67 TRIP11 TRMT10C TRMT1L TRMT5 TRNAU1AP TSNAX TSPAN19 TSTD3P TTC21A TTC9 TTF1 TTK TTLL1 TUBB1 TXK TXNDC11 TXNDC16 TXNIP TXNL4B TXNRD1 UAP1 UBC UBE2O UBE3B UGP2 UNG UPF3B UPK3BL1 URAD URI1 USP1 USP33 USP6NL UTP14A UTRN VBP1 VCPKMT VDAC3 VIP VPS54 VRK1 WDFY3 WDHD1 WDR12 WDR77 WNK3 WNT11 XIAP XRCC4 YAE1 YARS1 ZBBX ZBED8 ZBTB24 ZBTB7B ZC3H15 ZCCHC7 ZDHHC15 ZDHHC6 ZFAND1 ZFC3H1 ZIK1 ZMAT1 ZMAT4 ZNF12 ZNF140 ZNF143 ZNF146 ZNF17 ZNF184 ZNF219 ZNF22 ZNF25 ZNF266 ZNF32 ZNF398 ZNF415 ZNF443 ZNF480 ZNF485 ZNF502 ZNF507 ZNF518A ZNF563 ZNF569 ZNF57 ZNF625 ZNF644 ZNF669 ZNF677 ZNF766 ZNF770 ZNF774 ZNF799 ZNF829 ZNF84 ZNF844 ZNG1F ZRANB2 ZSWIM1 ZYG11B

Column: mmc1.xlsx-DEGs_vs_2D-DEA_NB_PSc_vs_NB_2D
Caption: Multimedia component 1
Genes (943): AASDHPPT ABCD4 ABCE1 ABRAXAS2 ACADM ACOD1 ACOT9 ACOX3 ACSS2 ACTR3 ADA ADAMTS2 ADAMTS9 ADAT1 ADCK1 ADCY1 ADCYAP1R1 ADGRB3 AFF3 AGO3 AGT AHCTF1 AKAP8L ALDH18A1 ALDOC ALG6 ALX1 AMD1 AMMECR1 AMN1 AMOT ANGEL1 ANGEL2 ANGPT1 ANGPTL2 ANKDD1A ANKRA2 ANKRD13A ANKRD37 ANKRD45 ANKZF1 ANPEP AP1S3 AP4S1 APEX2 API5 ARHGAP19 ARHGAP21 ARHGAP32 ARHGAP5 ARHGDIB ARID5B ARL1 ARL8B ARMCX2 ASB9 ASIC1 ASS1 ATAD2 ATF4 ATG5 ATL1 ATP10D ATP6V1B1 ATR AZI2 B3GALT4 B4GALT3 B4GAT1 BAG1 BAG5 BANP BAZ1A BCAS2 BCCIP BCL2L2 BCOR BCORL1 BEGAIN BHLHE40 BICRAL BIRC3 BLID BLM BNIP3 BOP1 BRCA1 BRD7 BRIX1 BST1 BTBD7 BTN3A2 C1D C1orf115 C1orf21 C2orf15 C6orf118 CABCOCO1 CABLES1 CACNA2D1 CAD CALCOCO2 CALR CAMK1G CAPN2 CAPZA1 CASP3 CASP7 CATSPERG CCDC112 CCDC136 CCDC150 CCDC160 CCDC181 CCDC183 CCDC86 CCDC89 CCDC92 CCKAR CCL2 CCM2 CCND1 CCNL1 CCNL2 CDC14B CDIPT CDK15 CDKL1 CDKL3 CDKN2AIP CDKN2C CENPF CENPT CEP112 CEP15 CEP41 CEP78 CERK CES3 CFAP184 CFAP36 CFAP91 CGA CGRRF1 CHAC2 CHCHD4 CHD1 CHD1L CKMT1A CLCF1 CLCN7 CLHC1 CLIP2 CLK1 CLSPN CLUL1 CMTM4 CMTM6 CNTF COA7 COL14A1 COMMD7 COMMD8 COPA COPB2 COPS3 COPZ2 COQ7 CORO1C COX4I2 CPAP CPD CPE CPED1 CRABP2 CRBN CREB3 CREB3L2 CRISPLD1 CRLS1 CSF1 CSKMT CTCF CTNNA1 CTNNB1 CTSO CWC22 CWC27 CYB561A3 CYGB CYLD CYP1B1 CYP4V2 CYRIB CYSLTR2 DAAM2 DBF4B DBH DBR1 DCC DCLRE1B DCLRE1C DDAH1 DDB2 DDIAS DDIT3 DDIT4 DDX1 DDX21 DDX28 DDX59 DEMA1 DENND6A DFFB DHCR7 DHRS12 DHX15 DHX32 DHX36 DHX9 DIPK1A DIS3 DKK3 DLG4 DLK1 DLX5 DMRTA2 DNAH2 DNAJA1 DNAJC18 DNAJC28 DNAJC3 DNAL1 DNER DNM1L DNMBP DNTTIP1 DOCK4 DPY19L3 DPYSL3 DRAM1 DRC12 DRC2 DSTN DTL DUSP10 DUSP4 EDNRA EFCAB11 EFNB2 EFR3A EGR1 EIF2AK3 EIF3J EIF4G2 EIF5 ELAVL4 ELP3 ELP6 EMP3 ENC1 ENTPD7 EPAS1 EPB41L2 EPC2 EPRS1 ERCC6L2 ERG28 ERI1 ETNK2 EXD3 EXO1 EXOC6B EXOSC8 EZH1 FABP3 FADS1 FAM111A FAM111B FAM13B FAM167A FAM169A FAM204A FAM91A1 FARP2 FAT4 FBXL3 FBXO5 FBXW10B FHIT FHL2 FLRT3 FN1 FRMD4A FRRS1L FSTL5 FUCA1 FUNDC2 FUT4 FXN FYN GABBR1 GABPB1 GAD1 GALNT1 GALT GAR1 GARNL3 GASK1B GCLM GCNT2 GEMIN7 GIPR GLUD1 GMFB GMNN GNRH1 GOLGA6L10 GOLGA6L4 GOLGA6L9 GOLGA8A GOLGA8B GOLGA8N GOLGA8R GOLM2 GORAB GP1BB GPC3 GPR180 GPRIN3 GPX8 GRIA4 GRIK2 GSPT1 GSTK1 GTF2E2 GTF2H3 GTF2IRD2B GTF3A GTF3C6 H1-6 H2BC12 H3C1 HACD2 HDAC10 HDX HELLS HERPUD1 HGF HGS HIF1A HIGD1C HNRNPA0 HNRNPLL HNRNPM HOOK2 HPF1 HPR HSD17B7 HSF4 HSPA5 HSPH1 HTR3B HUNK HYDIN ICAM1 ID1 ID2 ID3 IDE IDI1 IFRD1 IGF2 IGFBP3 IGFBP6 IGSF10 IGSF9B IKZF5 IL1B IL32 INA ING5 INPP5F INSM1 INTS11 INTS7 IQGAP2 IRF9 ISLR2 ITGA3 ITGA6 ITGAV ITGB1BP1 ITGB8 JAG1 JKAMP KATNIP KCNAB2 KCNH6 KCNQ5 KCTD10 KCTD19 KCTD7 KDM4B KIF11 KIRREL2 KIZ KLF12 KLF6 KLHDC2 KLHL15 KMT2A KRTAP5-9 KTN1 L3MBTL1 LAMP5 LAMTOR3 LANCL2 LCAT LDLRAP1 LENG8 LEO1 LHPP LINGO2 LINS1 LLPH LMNB1 LMNTD1 LONRF3 LPAR2 LPAR6 LPCAT4 LPGAT1 LRCH2 LRIG2 LRRC43 LRRC4C LSM14A LTO1 LYNX1 LYPD1 LYRM4 LYSMD3 LZTR1 MACO1 MAGI2 MALT1 MAN2A1 MAN2B2 MANEA MANF MAP2K1 MAP3K20 MAP3K4 MAPDA MAPK3 MAPK9 MARCHF5 MAST1 MBIP MCCC2 MCM6 MCM7 MCTP2 MED16 MED18 MEMO1 METAP2 METTL18 METTL6 METTL8 METTL9 MICU2 MINPP1 MIS12 MIS18A MIS18BP1 MIX23 MKKS MLH1 MMP16 MNMIP1 MOCS2 MORC2 MPDZ MRAS MRE11 MRM2 MRPL1 MRPL13 MRPL3 MRPS22 MRPS31 MSH3 MTDH MTHFD2 MTHFSD MTMR7 MUC20 MVB12A MVP MYADM MYBPH MYCN MYL2 MYO5A N4BP1 N4BP2 NAAA NAGK NAP1L5 NARS1 NCAPG NCKAP1 NDNF NEB NEMF NEO1 NEUROG2 NF1 NFASC NFATC2 NFATC3 NFIL3 NFU1 NFYB NFYC NIFK NIPAL2 NISCH NKAPD1 NMD3 NOL10 NOL11 NOP56 NOP58 NPAS2 NPIPA1 NPIPB11 NPIPB3 NPY NR1D2 NRCAM NRDC NRG1 NRN1 NSD1 NT5C2 NT5C3A NTN5 NTNG1 NUB1 NUDT9 NUP50 NXF1 ODC1 OLA1 OLFM2 OPHN1 OPTC ORC4 OSBPL3 OSBPL7 PAFAH2 PAK1 PALMD PAPPA2 PAQR3 PARP1 PARPBP PCDHB11 PCED1A PCF11 PCYT2 PDCL3 PDIA4 PDRG1 PDZD8 PFKFB4 PFKP PGM2 PGM3 PHAF1 PHAX PHC3 PHF14 PHIP PI15 PI4KB PIAS1 PIBF1 PIGW PIP4K2B PIR PITPNC1 PLAA PLAT PLBD2 PLCB1 PLCB4 PLCE1 PLEC PLK2 PLPP1 PLPP3 PLXNA2 POFUT3 POLA1 POLD3 POLE2 POLR2J3 PPA1 PPFIBP1 PPID PPIL1 PPP1R15A PPP1R17 PPP2CA PPP2R2B PPP2R3A PPP2R5E PPP4R4 PQBP1 PRAP1 PRELID3A PRIMPOL PRKAG2 PRKN PRPSAP1 PSD3 PSMA4 PSMC3IP PSME3IP1 PTGES3L-AARSD1 PTGS2 PTH PTP4A2 PTP4A3 PTPA PTPRU PVALB PXK QTMAN QTRT2 RAB21 RAB26 RAB38 RAP1B RAP2C RARB RASSF2 RB1 RB1CC1 RBM45 RCOR3 RDH10 RELB RETREG2 REV3L REXO2 RFT1 RFTN2 RGS2 RGS20 RHEBL1 RHOB RHOBTB1 RHOT1 RIMBP2 RIOK1 RIOK2 RIOX2 RMDN1 RMND1 RMND5A RND1 RNF213 RNF24 RNF6 RNFT1 RNMT RNPC3 ROCK1 ROCK2 RPAP1 RPRD1B RPS6KA2 RRP36 RSL24D1 RSPH4A RSPRY1 RWDD2B RXYLT1 RYBP SAMD9 SASS6 SCFD2 SCN7A SCOC SCRG1 SCYL2 SDAD1 SEC22B SEC23IP SEC31B SEMA6D SERTAD1 SETX SFRP1 SGK1 SGO1 SH3GLB1 SIRAL1 SIRT1 SLBP SLC25A20 SLC25A33 SLC35A5 SLC38A1 SLC38A2 SLC39A10 SLC39A11 SLC3A2 SLC4A2 SLC6A16 SLC7A1 SLIT3 SLX4 SMARCA5 SMARCD3 SMC2 SMG8 SMOC1 SMS SNAP23 SNTB1 SNX25 SNX27 SNX4 SON SORL1 SPAG4 SPARCL1 SPART SPATA46 SPIN4 SPMIP6 SPPL2A SPTLC2 SRRD SRSF3 SRSF7 SSRP1 ST6GAL2 ST7 ST8SIA2 STEEP1 STK17A STOX2 STRADB STX18 STX3 STXBP4 SUMO3 SUN1 SUSD6 SV2C SYCE2 SYNC SYNGAP1 SYNPO SYT17 SYT2 SYT4 TACR2 TAF2 TAF7 TAF8 TAP1 TARS3 TASOR TATDN3 TBC1D1 TBC1D19 TBC1D23 TBC1D2B TBCE TBX3 TCEA1 TCTA TENM1 TERF1 TES TEX15 TEX261 TFB2M TFCP2 THOC3 THOC5 THRA THUMPD3 TIMM17A TLR7 TM9SF4 TMC7 TMEM102 TMEM131L TMEM150C TMEM171 TMEM204 TMEM243 TMEM50B TMEM53 TMEM68 TMEM91 TNFAIP3 TNFAIP6 TNFRSF19 TNFRSF9 TNFSF18 TNNI3K TNS3 TOE1 TOP2B TP53INP1 TPD52L2 TPM1 TPP2 TPRKB TRAF3IP2 TRAF4 TRAPPC12 TRIM23 TRIM24 TRIM39 TRIM64C TRIP11 TRIP13 TRMT5 TSPAN7 TSR2 TTC21A TTF1 TTF2 TTK TTLL3 TUBB1 TUBGCP4 TXK TXLNG TXNDC11 TXNIP TXNL4B TXNRD1 UAP1 UBC UBD UBE2O UBE2Q2 UBE3B UBIAD1 UBLCP1 UGGT2 UGP2 UGT8 UNG UPF3B UPK3BL1 UPRT URI1 USP6NL UTP14A UTP18 UTP20 VAT1L VBP1 VCPKMT VDAC3 VIP VLDLR VRK1 VSNL1 VSTM2B WARS1 WDR12 WDR27 WDR48 WNK3 XBP1 XPNPEP3 XPO1 XPO5 XRCC4 XRRA1 YAP1 YARS1 YPEL3 YTHDF3 ZACN ZBED8 ZBTB2 ZBTB24 ZBTB38 ZC3H15 ZCCHC7 ZDHHC6 ZFAND1 ZFC3H1 ZHX2 ZMAT4 ZMYND12 ZNF143 ZNF154 ZNF17 ZNF22 ZNF233 ZNF28 ZNF287 ZNF32 ZNF385D ZNF398 ZNF415 ZNF470 ZNF480 ZNF507 ZNF514 ZNF518A ZNF568 ZNF57 ZNF599 ZNF625 ZNF644 ZNF658 ZNF669 ZNF700 ZNF75A ZNF75D ZNF774 ZNF844 ZNF862 ZNF92 ZRANB2 ZYG11B

Column: mmc1.xlsx-DEGs_vs_2D-DEA_NB_MSC_CSc_vs_NB_2D
Caption: Multimedia component 1
Genes (537): ABCD4 ACAT2 ACSS1 ACTG1 ADAM12 ADAMTS4 ADAMTS5 ADCK1 ADCY1 ADGRA2 ADGRB3 AFAP1 AFMID AGA AKAP4 ALDH18A1 ALKBH3 ANGPTL2 ANKRD13A ANKRD44 ANKRD45 ANXA1 AP1S1 APAF1 APOC1 APOH ARHGAP19 ARHGAP21 ARHGAP32 ARHGAP40 ARRDC3 ASCL1 ASS1 ATAD2 ATF4 ATG5 ATP13A2 ATR AZI2 BAG1 BARX1 BBS2 BCL11A BCL2L2 BLM BOP1 BRINP1 C11orf87 C1orf115 C1orf21 C2orf15 C7 CAD CALR CAMK2N1 CAPN6 CASKIN2 CBLB CBR3 CCDC142 CCDC15 CCDC150 CCDC59 CCDC88B CCKAR CCNT2 CDHR1 CDKN2AIP CENPH CEP112 CEP78 CERK CES3 CFAP36 CFI CGA CHDH CHGB CHST1 CKMT1A CLK1 CNN2 CNTF CNTFR COA7 COG2 COL14A1 COL3A1 COPA COPB2 COPS3 CPD CRABP1 CRABP2 CRBN CREM CSF1 CSKMT CTCF CTNNA1 CXCR4 CYBC1 CYP1B1 CYP4V2 CYSLTR1 CYSLTR2 CYTH4 DBR1 DDX23 DENND1A DENND6A DHCR24 DHRS12 DHX32 DIPK1A DIXDC1 DKK1 DKK2 DLG4 DLX5 DNAH2 DNAJC18 DNAJC28 DNAJC6 DNM1 DNM3 DPY19L3 DPYSL5 DSN1 DSPP DUSP10 E2F5 EBF3 EDIL3 EFCAB11 EFCAB12 EGR1 EIF2AK3 EIF4G2 ELAVL4 ELL2 ENC1 EPHB2 EPRS1 ERCC3 ERG28 ERP27 ESRRG EXO1 EXOC1 FAABTP FAM117B FAM167A FAM227A FANK1 FAR2 FBXO15 FBXO5 FCHSD2 FGD2 FGD3 FHL2 FKBP6 FLNB FLRT3 FNIP2 FOXC2 FREM1 FRMD4A FRRS1L FRZB FXN GABBR1 GABPB1 GAD1 GADD45A GAL GAP43 GATA3 GBP2 GCLM GDPGP1 GEMIN7 GFRA1 GJA1 GLCCI1 GMNN GNB4 GNS GOLGA6L4 GOLGA8A GOLGA8B GP1BB GPC4 GPR180 GPR22 GPR37L1 GPRIN3 GPT2 GRAMD1B GSAP GSPT1 GTF2H3 H2AC15 H2AC8 H3C1 HAS2 HCN1 HGF HIVEP1 HNRNPA0 HOMER1 HOOK2 HSPA5 HUNK ID1 ID2 ID3 IDI1 IER2 IFITM2 IFITM3 IGDCC3 IGFBP3 IGFBP5 IGSF10 IGSF8 IGSF9B IKZF5 IL18BP IL6ST ING5 INHBA INSIG1 INSRR IQGAP2 ITM2A JUN KAT7 KIF20A KIF26B KLF10 KLHDC2 KLHL15 KRTAP3-3 LAS1L LAYN LENG8 LMNB1 LMO4 LPAR6 LPGAT1 LRCH2 LRRC36 LRRC4C LTO1 LZTR1 MANF MAP2 MAP3K10 MAP3K20 MAPDA MARCHF11 MARCHF3 MARCHF5 MBIP MCC MCL1 MCM6 MCM7 METTL18 MFAP4 MIER1 MIS12 MIS18A MIS18BP1 MIX23 MOCS2 MORC2 MRAS MRPS27 MRPS31 MS4A6A MSH3 MSMO1 MTF2 MTHFD2 MTUS1 MVB12A MYD88 MYL2 MYL5 MYLIP MYO5A N4BP1 NAT10 NBAS NBPF4 NEDD4L NELFCD NEURL4 NFASC NFIL3 NGLY1 NPIPA1 NPY NQO1 NR2F2 NRCAM NRG1 NRP1 NRP2 NT5C3A NTN5 NTNG1 NUDT4 NUF2 NUP50 ODC1 OR10W1 OR5A1 ORC6 OSBPL3 P2RY4 PAK1 PAK3 PALMD PARD3 PARN PCDH17 PCDH18 PCGF6 PCMTD2 PDCD6IP PDE3A PDE4B PDGFRA PDGFRB PDK1 PDLIM5 PDP1 PDRG1 PDZD8 PFKFB4 PGM2 PHAX PHLDA1 PLAA PLBD2 PLEKHA2 PLEKHA8 PLEKHG3 PLPP3 PLPPR3 PLPPR4 PLSCR1 PLXNB3 PMP22 POLA1 POLB POLD3 PPA1 PPBP PPP1R15A PPP1R17 PRAP1 PRDM16 PRIMPOL PROM1 PRPSAP1 PRR16 PRSS12 PSMA4 PSPH PTGES3L-AARSD1 PTH PTPA PVALB PXK RAB26 RAET1G RARA RARB RBBP6 RBM39 RBPJ RCOR3 RELN RFTN2 RGS11 RHEBL1 RHOB RHOBTB1 RHOT1 RHOU RIMBP2 RIOK1 RMND5A RNASE6 RNASEH2B RNF24 RNMT RNPC3 RPS6KA2 RSPH9 RSRP1 RWDD2B SAMD9L SASS6 SCRN3 SDC2 SEC61A2 SELENBP1 SEMA3D SEMA6C SEMA6D SEPTIN3 SERPINF1 SERPING1 SERTAD4 SHOX2 SIRT1 SIX1 SLC15A1 SLC16A4 SLC18A1 SLC25A33 SLC2A10 SLC39A11 SLC6A2 SLC7A11 SMAP1 SMARCA5 SMG8 SMOC1 SNRK SNTB1 SNUPN SNX25 SNX4 SORL1 SOX30 SPARC SPARCL1 SPATA45 SPDYE16 SPDYE5 SPDYE6 SPIN4 SPMIP6 SPRED2 SPTLC2 SRSF5 SSRP1 ST6GAL2 STAT3 STATH STRADB STYXL1 SULT6B1 SUPT3H SYNGAP1 SYNGR4 SYT2 SYT4 SYT9 TADA2A TAF7 TANC2 TARS3 TAS2R31 TASOR TBL1X TBX3 TEC TERF1 TERF2 TFAP2B TFCP2 TFPI2 THSD7A TIMP3 TM4SF1 TM6SF1 TMEM204 TMEM218 TMEM254 TMEM270 TMEM38A TNFRSF21 TNNT1 TNS3 TOE1 TPD52L2 TPM1 TRAF4 TRIM23 TTI1 TXK TXNDC11 TXNIP TXNRD1 UNG UPF3B URI1 VCPKMT VEGFD VEPH1 VIP WDHD1 WDR41 WDR48 WNK3 XBP1 XPO5 XYLT1 YARS1 ZBTB16 ZBTB38 ZC3H12C ZFAND1 ZFC3H1 ZIK1 ZNF219 ZNF32 ZNF326 ZNF385B ZNF423 ZNF507 ZNF518A ZNF526 ZNF57 ZNF669 ZNF700 ZNF774 ZNF844 ZYG11B

Column: mmc1.xlsx-DEGs_vs_2D-DEA_NB_MSC_PSc_vs_NB_2D
Caption: Multimedia component 1
Genes (841): AASDHPPT ABCB7 ABCE1 ABHD1 ABHD16B ABRAXAS2 ACADM ACSS2 ACTR10 ACTR3 ADA ADAMTS4 ADAMTS9 ADCY1 ADGRA3 ADGRL3 ADSS2 AFAP1L2 AGO3 AKAP4 AKAP8L ALDOC ALG6 ALG8 ALKBH3 AMD1 AMT ANAPC7 ANGEL1 ANGPTL2 ANKDD1A ANKMY2 ANKRD13A ANKRD45 ANKRD50 ANKZF1 ANXA1 AP1G2 AP1S1 AP4S1 API5 APOC2 ARHGAP19 ARHGAP32 ARHGAP42 ARHGAP5 ARID5B ARL1 ARL8B ARRDC3 ASAH2B ASNS ASS1 ATAD2 ATF4 ATG4A ATG5 ATL1 ATP11C ATP6V1E2 ATR AVEN AZI2 B3GALT4 B4GALT3 BAG1 BAZ1A BBS2 BBS9 BCAS2 BCHE BCL2L2 BCLAF1 BCOR BHLHE40 BIRC2 BKGD BLM BRD7 BRICD5 BTBD7 BUB1 C15orf61 C3orf38 C6orf118 C6orf52 CA12 CABCOCO1 CABLES1 CAD CALCOCO2 CALR CALR3 CAPN14 CAPN6 CASP8AP2 CCDC112 CCDC181 CCDC191 CCDC32 CCDC50 CCDC59 CCDC92 CCKAR CCL23 CCNL1 CCNL2 CCT2 CCT8 CDAN1 CDC14B CDHR1 CDK15 CDK19 CDKL1 CDKL3 CDKN1A CDKN2AIP CENPF CENPH CENPT CEP112 CEP15 CEP41 CEP63 CERK CFAP36 CFAP91 CFI CGA CGRRF1 CHCHD4 CHRFAM7A CHST1 CKAP2 CLDN18 CLIP2 CLSPN CLU CNOT7 CNTFR COG2 COMMD8 COPB2 COPS3 COQ5 COQ7 CPD CPE CPNE3 CPVL CPXM1 CRABP2 CRBN CREB5 CRLS1 CRNKL1 CSF1 CSKMT CTNNAL1 CWC22 CWC27 CYBC1 CYLD CYP1B1 CYP4V2 CYSLTR2 CYTH4 DAPL1 DBR1 DBT DDX1 DDX10 DDX59 DENND4C DENND6A DHCR24 DHCR7 DHRS12 DHX32 DHX9 DIPK1A DKK3 DLGAP5 DLX5 DMRTC1B DNAJA1 DNAJC18 DNAJC6 DNM1L DPY19L3 DRC12 DRC8 DTWD1 DUSP1 DUSP10 E2F5 EBAG9 EBF3 ECT2 EDIL3 EDNRA EEF1AKMT2 EFCAB11 EFR3A EGR1 EIF2AK3 EIF2S1 EIF4G2 ELAVL2 ELAVL4 ELP3 ENAM ENC1 ENPP7 EOMES EPC1 EPC2 EPHX2 EPRS1 ERCC3 ERCC6L2 ERG28 ESF1 ETNK2 EVPLL EXOC1 EXOSC8 FAM111B FAM135A FAM167A FAM171B FAM204A FAM227A FAM76A FAM78B FAM91A1 FAN1 FASTKD2 FBXL17 FBXL3 FBXO15 FBXO39 FBXO5 FCF1 FCHSD1 FCHSD2 FERRY3 FGD2 FHL2 FKBP6 FLRT3 FPGT FREM1 FRRS1L FSAF1 FUNDC1 FUNDC2 FUT4 FXN FYN FZD10 GABBR1 GABPB1 GAL GALNT1 GAPDHS GAR1 GBP2 GCNT2 GDPGP1 GEMIN7 GEN1 GFI1 GFRA1 GKAP1 GLUD1 GMEB1 GMNN GNB4 GNS GOLGA8A GOLGA8B GOLGA8N GOLGA8R GOLGA8S GP1BB GPCPD1 GPR180 GPR37L1 GPRIN3 GPX8 GRIK2 GSPT1 GTF2H3 GTF3A GTF3C6 GTPBP4 GZF1 H3C1 H4C14 H4C15 HDX HERPUD1 HGF HIF1A HINT3 HIVEP1 HMGB3 HMMR HNRNPH3 HNRNPLL HOMER1 HOOK2 HPF1 HPR HSF4 HSPA5 HTATSF1 HTR3B HUNK HYLS1 ID1 ID2 ID3 IDI1 IDUA IER2 IFITM10 IFITM3 IFRD1 IFT46 IFT74 IGDCC3 IGFBP3 IGSF8 IK IKZF5 IL15RA IL6ST IMMT IMPACT INHBA INSRR INTS13 INTS4 INTS8 IQGAP2 ITGA6 ITGA9 ITGB3BP JKAMP KAT7 KCNAB3 KDM7A KHDC1L KIF26B KIRREL2 KIZ KLF12 KLHDC2 KLHL12 KLHL15 KLHL36 KPNA5 KRTAP15-1 KRTAP3-3 KRTAP5-1 KTN1 KYAT3 LACTB2 LAIR2 LDAH LENG8 LEO1 LGALS12 LLPH LMNB1 LMNTD1 LMNTD2 LNPEP LPAR6 LPGAT1 LRCH2 LRRC40 LRRC4C LSM14A LUZP2 LYRM4 LYSET LYSMD3 LZTFL1 MAGI2 MALT1 MAML2 MAN2A1 MAN2B2 MANEA MANF MAP3K20 MAPDA MAPK10 MAPK9 MAPRE2 MARCHF3 MARCHF5 MAT2A MBD4 MBIP MCCC2 MCM6 MCM7 MCU MCUB MED30 METTL18 METTL6 METTL8 METTL9 MGA MICU2 MIER1 MIOS MIS12 MIS18A MIS18BP1 MIX23 MLH1 MMP16 MNMIP1 MOCS2 MPHOSPH9 MPZ MRAS MRM2 MRPL1 MRPL13 MRPL3 MRPL44 MRPS27 MRPS5 MS4A6A MSANTD3-TMEFF1 MSH3 MSH5 MT-ND2 MTF2 MTHFD2 MTMR9 MTUS1 MTX3 MVB12B MVD MYLIP MYO5A N4BP2 NARS1 NBPF4 NDUFAF5 NEDD4 NEDD4L NEK11 NEMF NFASC NFE2L3 NFU1 NFXL1 NFYB NFYC NGLY1 NIFK NIPAL2 NOL11 NOP58 NPAT NPIPA1 NPY NR1D2 NRBP2 NRCAM NRDC NRG1 NRN1 NRP2 NSD1 NSMAF NSRP1 NT5C2 NT5C3A NTN5 NTNG1 NUB1 NUF2 NUP107 ODC1 OGFOD1 OLA1 OPHN1 OR4C45 OR4F5 ORC4 OSBPL3 OSGIN1 PAK1 PAK2 PAK3 PALMD PAPPA2 PARD3 PARN PARP9 PARPBP PCCA PCDH18 PCMTD2 PDCL3 PDE4A PDE4B PDGFRA PDP1 PDRG1 PDZD8 PFDN1 PFDN4 PFKP PGM2 PGM3 PHAF1 PHAX PHF6 PHIP PHYHIPL PIBF1 PIGA PIGK PIGN PIGW PIPOX PIR PITPNC1 PLAA PLBD2 PLIN1 PLK2 PLPP3 PLPPR4 PLTP PLXNA2 PMP22 POLA1 POLB POLD3 POLE2 POLH POLR3C PPA1 PPARGC1B PPFIA3 PPFIBP1 PPID PPIL1 PPP1R12A PPP1R15A PPP2CA PPP2R5A PRAMEF27 PRAP1 PRIMPOL PRKAG2 PROK1 PRPSAP1 PSMA4 PSME3IP1 PSTK PTGES3L-AARSD1 PTH PTPRJ PTPRU PVALB PXK QSOX1 RAB26 RAD17 RAD21 RAET1G RAVER2 RB1CC1 RBBP5 RBM39 RBM45 RBPJ RCOR3 REXO2 RFTN2 RGS11 RGS2 RHEBL1 RHOB RHOBTB1 RHOT1 RHOXF2B RIMBP2 RIOK1 RMDN1 RMND1 RMND5A RNASEH2B RNF112 RNF24 RNF6 RNMT ROCK1 RPAP2 RPF1 RPS6KA2 RSL24D1 RSPRY1 RWDD2B RXYLT1 S100A3 SAMD9 SASS6 SAXO2 SCN7A SCRN3 SCYL2 SDAD1 SDCCAG8 SENP8 SEPTIN3 SEPTIN4 SERTAD4 SETX SF3A3 SFRP1 SGO1 SGO2 SGSM2 SH3GLB1 SIRAL1 SIRT1 SKIC3 SLBP SLC16A9 SLC22A2 SLC25A33 SLC35A5 SLC38A1 SLC38A2 SLC39A5 SLC5A6 SMARCA5 SMC2 SMU1 SNAPC4 SNRK SNTB1 SNUPN SNX13 SNX2 SNX25 SNX4 SNX6 SPANXA2 SPARCL1 SPATA31C1 SPATA46 SPIN4 SPINK1 SPMIP4 SPRED3 SPTLC2 SRRD SRSF3 SRSF5 SRSF7 SSRP1 ST3GAL5 ST6GAL2 ST7 STAT3 STK17A STOX2 STRADB STX18 STXBP4 STYXL1 SUGT1 SUPT20H SUPT3H SUZ12 SYCP2L SYNGR4 SYT2 TADA1 TADA2A TAF12 TAF1B TAF7 TAF9B TARS3 TAS2R42 TASOR TATDN3 TBC1D19 TBC1D3G TBCE TBL1X TBX3 TCAIM TCEA1 TEKT1 TENT4B TERF1 TET3 TEX101 TFB2M TFCP2 TGFB3 THSD7A THUMPD3 TM4SF1 TM6SF1 TMEFF1 TMEM102 TMEM131L TMEM150C TMEM204 TMEM218 TMEM220 TMEM254 TMEM38A TMEM68 TMEM69 TMEM87A TNFRSF10A TNNT1 TNS3 TOP2B TPM1 TPM2 TPP2 TPRKB TRIM10 TRIM23 TRIP11 TRMT1 TRMT5 TRNAU1AP TRPA1 TSHZ2 TSLIG3B TSPAN19 TSTD3P TTF1 TTF2 TTI1 TTK TTLL1 TTYH1 TUBB1 TUBGCP4 TXNDC11 TXNIP TXNRD1 UBE3B UBLCP1 UNG UPF2 UPF3B URI1 USP33 UTP14A UTP15 UTP18 UTP20 VBP1 VCPKMT VCX3A VDAC3 VEGFD VIP VPS54 VRK1 WDHD1 WDR12 WDR35 WDR43 WDR48 WFDC6 WNK3 WNT11 XPO1 XRCC4 YAE1 YAP1 YARS1 ZBTB24 ZBTB44 ZBTB7B ZC3H15 ZDHHC15 ZEB1 ZFAND1 ZIK1 ZMAT1 ZMAT4 ZNF12 ZNF140 ZNF146 ZNF219 ZNF22 ZNF28 ZNF318 ZNF32 ZNF326 ZNF33B ZNF385B ZNF398 ZNF410 ZNF415 ZNF423 ZNF480 ZNF507 ZNF510 ZNF518A ZNF57 ZNF639 ZNF669 ZNF705B ZNF705G ZNF708 ZNF75D ZNF766 ZNF770 ZNF84 ZNF844 ZNF85 ZNF862 ZNF92 ZYG11B
